Source: Rummagene, which extracts columns of genes from supplementary tables. Genes are given as human symbols even where the study used another organism, and not in the table's order.

Genes (100): EIF2D FAU GPR143 MCTS1 MRTO4 NHP2 RPL10 RPL10A RPL10L RPL11 RPL12 RPL13 RPL13A RPL14 RPL15 RPL17 RPL18 RPL18A RPL19 RPL21 RPL22 RPL22L1 RPL23 RPL23A RPL24 RPL26 RPL26L1 RPL27 RPL27A RPL28 RPL29 RPL3 RPL30 RPL31 RPL32 RPL34 RPL35 RPL35A RPL36 RPL36A RPL36A-HNRNPH2 RPL36AL RPL37 RPL37A RPL38 RPL39 RPL39L RPL3L RPL4 RPL41 RPL5 RPL6 RPL7 RPL7A RPL7L1 RPL8 RPL9 RPLP0 RPLP1 RPLP2 RPS10 RPS10-NUDT3 RPS11 RPS12 RPS13 RPS14 RPS15 RPS15A RPS16 RPS17 RPS18 RPS19 RPS2 RPS20 RPS21 RPS23 RPS24 RPS25 RPS26 RPS27 RPS27A RPS27L RPS28 RPS29 RPS3 RPS3A RPS4X RPS4Y1 RPS4Y2 RPS5 RPS6 RPS7 RPS8 RPS9 RPSA RSL1D1 RSL24D1 UBA52 ZCCHC17 ZNF622
Column: pgen.1006994.s016.xlsx-Sheet1-S6_Table_The_lists_of_cytoplasmic_ribosomal_protein_genes_and_nucleolar_protein_genes
Caption: encoding the protein components of the large and small ribosomal subunits (GO:0022625 and GO:0022627; **S6 Table**)  The lists of cytoplasmic ribosomal protein genes and nucleolar protein genes.(XLSX)  Click here for additional data file

Genes (100): COA1 EIF2D FAU MCTS1 MRTO4 NHP2 RPL10 RPL10A RPL10L RPL11 RPL12 RPL13 RPL13A RPL14 RPL15 RPL17 RPL18 RPL18A RPL19 RPL21 RPL22 RPL22L1 RPL23 RPL23A RPL24 RPL26 RPL26L1 RPL27 RPL27A RPL28 RPL29 RPL3 RPL30 RPL31 RPL32 RPL34 RPL35 RPL35A RPL36 RPL36A RPL36A-HNRNPH2 RPL36AL RPL37 RPL37A RPL38 RPL39 RPL39L RPL3L RPL4 RPL41 RPL5 RPL6 RPL7 RPL7A RPL7L1 RPL8 RPL9 RPLP0 RPLP1 RPLP2 RPS10 RPS10-NUDT3 RPS11 RPS12 RPS13 RPS14 RPS15 RPS15A RPS16 RPS17 RPS18 RPS19 RPS2 RPS20 RPS21 RPS23 RPS24 RPS25 RPS26 RPS27 RPS27A RPS27L RPS28 RPS29 RPS3 RPS3A RPS4X RPS4Y1 RPS4Y2 RPS5 RPS6 RPS7 RPS8 RPS9 RPSA RSL1D1 RSL24D1 UBA52 ZCCHC17 ZNF622
Column: pgen.1006994.s016.xlsx-Sheet1-Unnamed_1

Genes (797): AATF ABCB8 ABHD14B ABL1 ABT1 ABTB1 ACACA ACADVL ACAT2 ACIN1 ACOX1 ACSL5 ACTL6B ADAR ADARB1 AEN AGAP2 AGPS AKAP8 AKTIP ANG ANKRD1 ANP32B AOPEP APEX1 APEX2 APTX ARFGEF1 ARID3A ARID5A ARL4A ARL4D ARL6IP4 ATF3 ATF7IP2 ATXN1L ATXN7 BAZ2A BCAR1 BCAS2 BCAS3 BCL9L BCLAF1 BEND3 BHLHE40 BLM BMAL2 BMS1 BOP1 BRIX1 BRWD1 BTBD10 BTN3A3 BUD23 BYSL C1D C1QBP C2CD4B C6orf89 CA9 CAMK4 CAPG CARF CASK CBFA2T3 CBX5 CCDC106 CCDC110 CCDC137 CCDC86 CCND2 CCT5 CD2AP CDC14B CDC5L CDCA7L CDCA8 CDK12 CDK4 CDKN2AIP CDV3 CEBPA CENPP CENPW CEP85 CERKL CETN3 CHAF1A CHCHD1 CHD2 CHD3 CHD7 CHTOP CIAPIN1 CIRBP COG7 COIL CPS1 CPT2 CPTP CRACR2A CRBN CRIPT CRYL1 CSTB CTCF CTSB CTSV CUL2 CUTC DAB1 DAB2 DAXX DCAF1 DCAF13 DCAF17 DCLRE1A DDX11 DDX17 DDX18 DDX21 DDX23 DDX24 DDX27 DDX28 DDX31 DDX47 DDX5 DDX50 DDX51 DDX52 DDX54 DDX56 DDX6 DEAF1 DEDD DEDD2 DFFB DGCR8 DHX15 DHX33 DHX37 DHX40 DHX9 DIAPH2 DIMT1 DKC1 DMP1 DNAJB1 DNAJB9 DNAJC14 DNTTIP1 DNTTIP2 DPH6 DROSHA DTL E2F5 EBNA1BP2 EDF1 EED EEF1A1 EEF1D EIF3A EIF3L EIF6 ELL3 ELP1 ELP3 EME1 EMG1 ENC1 ENDOV ERCC6 ERGIC2 ERI1 ESF1 ESRRA ETV4 ETV6 EWSR1 EXOSC1 EXOSC10 EXOSC2 EXOSC3 EXOSC4 EXOSC5 EXOSC6 EXOSC7 EXOSC8 EXOSC9 EZR FAM32A FAM9A FANCD2 FANCG FBL FBXO11 FBXW7 FCF1 FEN1 FGF1 FGF13 FGF18 FGF22 FLNA FMN2 FMR1 FMR1NB FOXA1 FOXJ2 FRG1 FTSJ3 FXR1 G2E3 GAR1 GATA3 GCFC2 GEMIN2 GEMIN4 GET3 GNL2 GNL3 GNL3L GOLGA3 GORAB GPATCH2 GPRC5B GRB2 GRWD1 GTF2B GTF2H5 GTF3C1 GTF3C3 GTPBP10 GTPBP4 GZF1 H1-10 HAND1 HAUS7 HEATR1 HELQ HINT2 HIRIP3 HJURP HLTF HMGB2 HMGN5 HMOX1 HNRNPM HOMER2 HOMEZ HSPA8 HSPA9 HUS1 HUS1B IFI16 IK IL37 ILF2 ILF3 IMP3 IMP4 ING3 INO80B INO80C INO80E IP6K1 IPMK IPO5 ISG20 ISG20L2 ITPR1 ITPR3 JAZF1 JMJD6 JPT1 KANSL3 KAT5 KAT6A KATNBL1 KDM2A KDM2B KDM4A KDM5A KDM7A KIF20B KIF2A KIF2B KLHL7 KLK6 KLLN KNOP1 KRI1 KRR1 KRT18 LARP4B LAS1L LDOC1 LEO1 LIN28A LIN28B LLPH LRP1 LSM6 LYAR MACROH2A1 MAF1 MAK16 MALT1 MAP1S MAP2 MBD6 MBIP MCM10 MCRS1 MDFIC MDM2 MDN1 MEAF6 MED1 MED12 MED27 METTL1 MIDN MIF4GD MKI67 MKNK2 MLLT1 MNX1 MOB2 MORF4L2 MPHOSPH10 MPHOSPH6 MPHOSPH8 MRI1 MRM2 MRO MRPL23 MRPL40 MRPS31 MRPS9 MRTO4 MTDH MTREX MUS81 MXI1 MYBBP1A MYC MYO10 MYO1C N4BP1 NAA10 NANOG NAT10 NBN NCF2 NEDD1 NEK11 NEK2 NF1 NF2 NFATC3 NFIB NFIC NFS1 NFX1 NGDN NIBAN2 NIFK NIN NIP7 NKRF NLE1 NLRP5 NMD3 NOAZFP NOC2L NOC3L NOC4L NOL10 NOL11 NOL12 NOL3 NOL4 NOL6 NOL7 NOL8 NOL9 NOLC1 NOM1 NONO NOP14 NOP16 NOP2 NOP53 NOP56 NOP58 NOVA1 NOX4 NPM1 NPM3 NRIP1 NSA2 NSUN2 NSUN5 NUAK1 NUCLEOLIN NUDT16 NUFIP1 NUP153 NUSAP1 NVL OASL OLA1 ORC1 ORC4 OSBP OXR1 P3H4 PA2G4 PAFAH1B2 PAK1IP1 PANO1 PARN PARP1 PARP10 PARP2 PAX2 PCGF5 PDCD11 PELP1 PER2 PES1 PEX14 PFDN2 PGRMC1 PHF2 PHF6 PHF8 PHLDA1 PHTF1 PIH1D1 PIK3CB PIMREG PIN4 PINX1 PITX1 PLK1 PLK3 PLK4 PLK5 PLRG1 PLSCR1 PML PNKP PNMA1 PNMA2 PNMA3 PNO1 POLA1 POLR1A POLR1B POLR1E POLR1F POLR1G POLR2F POLR2I POLR3K PPAN PPID PPM1E PPP1CA PPP1CB PPP1CC PPP1R26 PRKDC PRKRIP1 PRMT2 PRMT7 PRRX1 PSPC1 PTBP1 PTPN6 PUM3 PWP1 PYCARD PYM1 RAB8A RAD17 RAD51 RAE1 RAN RASL10A RASL11A RBBP5 RBBP6 RBBP8 RBBP9 RBL2 RBM14 RBM19 RBM28 RBM3 RBM34 RBM4 RBM4B RBPJ RCC2 RCL1 RCN2 RDM1 REV3L REXO2 REXO4 RFC1 RGS2 RIOX1 RIOX2 RMP64 RNF111 RNF20 RNF213 RNMT RORC RPAIN RPAP2 RPF1 RPF2 RPL10A RPL11 RPL12 RPL13A RPL18 RPL19 RPL21 RPL23 RPL23A RPL3 RPL34 RPL35 RPL36 RPL4 RPL5 RPL7 RPL7A RPL7L1 RPL8 RPL9 RPP38 RPS10 RPS11 RPS13 RPS14 RPS19 RPS19BP1 RPS23 RPS25 RPS26 RPS27A RPS3 RPS3A RPS6 RPS6KA6 RPS7 RPS9 RREB1 RRN3 RRP1 RRP12 RRP15 RRP1B RRP36 RRP8 RRP9 RRS1 RSL1D1 RSL24D1 RSPH4A RTF1 S100A16 S100A3 SAP30L SAPCD2 SBDS SCAF11 SCNM1 SDAD1 SDR9C7 SELENBP1 SENP3 SENP5 SEPTIN7 SERTAD3 SETD4 SETD7 SETX SF3B3 SIN3A SIRT1 SIRT7 SIX1 SKP2 SLC14A1 SLC25A3 SLC29A2 SLC30A5 SMAD7 SMARCA4 SMARCA5 SMARCB1 SMC2 SMG6 SMUG1 SNAPC1 SNAPC5 SNAPIN SNRPA SNRPB2 SNU13 SNX15 SP110 SP140 SPATA2 SPATA24 SPATS2L SPC24 SPG11 SPIN1 SPRN SPTBN1 SPTY2D1 SRP19 SRP54 SRP68 SRP72 SRPK2 SRSF5 SRSF9 SSRP1 STAG2 STAT1 STAU2 STK24 STK35 STN1 STON2 STOX1 SUB1 SUMO1 SURF2 SURF6 SUZ12 TACC2 TAF13 TAF4B TAOK2 TBCA TBL3 TCEA1 TCERG1 TCIM TCOF1 TDP2 TENT4B TERF1 TERT TEX10 TFIP11 TFPT TGS1 THAP1 THAP2 THUMPD3 THYN1 TIMELESS TIMM13 TLE1 TMA16 TMUB1 TMX1 TNFAIP1 TNP2 TOE1 TOP1 TOP2A TP53 TRA2A TRAF6 TRAIP TRIM41 TRIM68 TRMT10A TSEN15 TSEN2 TSEN34 TSEN54 TSG101 TSPYL1 TSPYL2 TSR1 TTC3 TTF1 TULP3 TUT1 TUT4 TXN2 TXNDC2 TYMS UBD UBE2N UBLCP1 UBTF UPF3B URB1 URB2 USO1 USP17L24 USP17L25 USP17L26 USP17L27 USP17L28 USP17L29 USP17L30 USP28 USP36 USP44 UTP11 UTP14A UTP14C UTP15 UTP18 UTP20 UTP23 UTP25 UTP3 UTP4 UTP6 VCX VCX2 VCX3A VCX3B VCY VCY1B VEZF1 VMP1 VPS25 VRK1 WASHC2C WDR12 WDR3 WDR33 WDR36 WDR43 WDR46 WDR55 WDR74 WDR75 WEE1 WRN WT1 XPC XPO1 XPO6 XRCC5 XRCC6 XRN2 YBX2 YPEL2 YPEL3 YPEL4 ZBED6 ZBTB16 ZBTB33 ZC3H14 ZC3H15 ZCCHC17 ZCCHC7 ZCCHC9 ZDHHC7 ZFHX3 ZMAT3 ZNF106 ZNF146 ZNF207 ZNF274 ZNF346 ZNF385A ZNF415 ZNF506 ZNF554 ZNF593 ZNF622 ZNF655 ZNF750 ZNF771 ZPR1 ZZZ3
Column: pgen.1006994.s016.xlsx-Sheet1-Unnamed_5

Genes (796): AATF ABCB8 ABHD14B ABL1 ABT1 ABTB1 ACACA ACADVL ACAT2 ACIN1 ACOX1 ACSL5 ACTL6B ADAR ADARB1 AEN AGAP2 AGPS AKAP8 AKTIP ANG ANKRD1 ANP32B AOPEP APEX1 APEX2 APTX ARFGEF1 ARID3A ARID5A ARL4A ARL4D ARL6IP4 ATF3 ATF7IP2 ATXN1L ATXN7 BAZ2A BCAR1 BCAS2 BCAS3 BCL9L BCLAF1 BEND3 BHLHE40 BLM BMAL2 BMS1 BOP1 BRIX1 BRWD1 BTBD10 BTN3A3 BUD23 BYSL C1D C1QBP C2CD4B C6orf89 CA9 CAMK4 CAPG CARF CASK CBFA2T3 CBX5 CCDC106 CCDC110 CCDC137 CCDC86 CCND2 CCT5 CD2AP CDC14B CDC5L CDCA7L CDCA8 CDK12 CDK4 CDKN2AIP CDV3 CEBPA CENPP CENPW CEP85 CERKL CETN3 CHAF1A CHCHD1 CHD2 CHD3 CHD7 CHTOP CIAPIN1 CIRBP COG7 COIL CPS1 CPT2 CPTP CRACR2A CRBN CRIPT CRYL1 CSTB CTCF CTSB CTSV CUL2 CUTC DAB1 DAB2 DAXX DCAF1 DCAF13 DCAF17 DCLRE1A DDX11 DDX17 DDX18 DDX21 DDX23 DDX24 DDX27 DDX28 DDX31 DDX47 DDX5 DDX50 DDX51 DDX52 DDX54 DDX56 DDX6 DEAF1 DEDD DEDD2 DFFB DGCR8 DHX15 DHX33 DHX37 DHX40 DHX9 DIAPH2 DIMT1 DKC1 DMP1 DNAJB1 DNAJB9 DNAJC14 DNTTIP1 DNTTIP2 DPH6 DROSHA DTL E2F5 EBNA1BP2 EDF1 EED EEF1A1 EEF1D EIF3A EIF3L EIF6 ELL3 ELP1 ELP3 EME1 EMG1 ENC1 ENDOV ERCC6 ERGIC2 ERI1 ESF1 ESRRA ETV4 ETV6 EWSR1 EXOSC1 EXOSC10 EXOSC2 EXOSC3 EXOSC4 EXOSC5 EXOSC6 EXOSC7 EXOSC8 EXOSC9 EZR FAM32A FAM9A FANCD2 FANCG FBL FBXO11 FBXW7 FCF1 FEN1 FGF1 FGF13 FGF18 FGF22 FLNA FMN2 FMR1 FMR1NB FOXA1 FOXJ2 FRG1 FTSJ3 FXR1 G2E3 GAR1 GATA3 GCFC2 GEMIN2 GEMIN4 GET3 GNL2 GNL3 GNL3L GOLGA3 GORAB GPATCH2 GPRC5B GRB2 GRWD1 GTF2B GTF2H5 GTF3C1 GTF3C3 GTPBP10 GTPBP4 GZF1 H1-10 HAND1 HAUS7 HEATR1 HELQ HINT2 HIRIP3 HJURP HLTF HMGB2 HMGN5 HMOX1 HNRNPM HOMER2 HSPA8 HSPA9 HUS1 HUS1B IFI16 IK IL37 ILF2 ILF3 IMP3 IMP4 ING3 INO80B INO80C INO80E IP6K1 IPMK IPO5 ISG20 ISG20L2 ITPR1 ITPR3 JAZF1 JMJD6 JPT1 KANSL3 KAT5 KAT6A KATNBL1 KDM2A KDM2B KDM4A KDM5A KDM7A KIF20B KIF2A KIF2B KLHL7 KLK6 KLLN KNOP1 KRI1 KRR1 KRT18 LARP4B LAS1L LDOC1 LEO1 LIN28A LIN28B LLPH LRP1 LSM6 LYAR MACROH2A1 MAF1 MAK16 MALT1 MAP1S MAP2 MBD6 MBIP MCM10 MCRS1 MDFIC MDM2 MDN1 MEAF6 MED1 MED12 MED27 METTL1 MIDN MIF4GD MKI67 MKNK2 MLLT1 MNX1 MOB2 MORF4L2 MPHOSPH10 MPHOSPH6 MPHOSPH8 MRI1 MRM2 MRO MRPL23 MRPL40 MRPS31 MRPS9 MRTO4 MTDH MTREX MUS81 MXI1 MYBBP1A MYC MYO10 MYO1C N4BP1 NAA10 NANOG NAT10 NBN NCF2 NEDD1 NEK11 NEK2 NF1 NF2 NFATC3 NFIB NFIC NFS1 NFX1 NGDN NIBAN2 NIFK NIN NIP7 NKRF NLE1 NLRP5 NMD3 NOAZFP NOC2L NOC3L NOC4L NOL10 NOL11 NOL12 NOL3 NOL4 NOL6 NOL7 NOL8 NOL9 NOLC1 NOM1 NONO NOP14 NOP16 NOP2 NOP53 NOP56 NOP58 NOVA1 NOX4 NPM1 NPM3 NRIP1 NSA2 NSUN2 NSUN5 NUAK1 NUCLEOLIN NUDT16 NUFIP1 NUP153 NUSAP1 NVL OASL OLA1 ORC1 ORC4 OSBP OXR1 P3H4 PA2G4 PAFAH1B2 PAK1IP1 PARN PARP1 PARP10 PARP2 PAX2 PCGF5 PDCD11 PELP1 PER2 PES1 PEX14 PFDN2 PGRMC1 PHF2 PHF6 PHF8 PHLDA1 PHTF1 PIH1D1 PIK3CB PIMREG PIN4 PINX1 PITX1 PLK1 PLK3 PLK4 PLK5 PLRG1 PLSCR1 PML PNKP PNMA1 PNMA2 PNMA3 PNO1 POLA1 POLR1A POLR1B POLR1E POLR1F POLR1G POLR2F POLR2I POLR3K PPAN PPID PPM1E PPP1CA PPP1CB PPP1CC PPP1R26 PRKDC PRKRIP1 PRMT2 PRMT7 PRRX1 PSPC1 PTBP1 PTPN6 PUM3 PWP1 PYCARD PYM1 RAB8A RAD17 RAD51 RAE1 RAN RASL10A RASL11A RBBP5 RBBP6 RBBP8 RBBP9 RBL2 RBM14 RBM19 RBM28 RBM3 RBM34 RBM4 RBM4B RBPJ RCC2 RCL1 RCN2 RDM1 REV3L REXO2 REXO4 RFC1 RGS2 RIOX1 RIOX2 RMP64 RNF111 RNF20 RNF213 RNMT RORC RPAIN RPAP2 RPF1 RPF2 RPL10A RPL11 RPL12 RPL13A RPL18 RPL19 RPL21 RPL23 RPL23A RPL3 RPL34 RPL35 RPL36 RPL4 RPL5 RPL7 RPL7A RPL7L1 RPL8 RPL9 RPP38 RPS10 RPS11 RPS13 RPS14 RPS19 RPS19BP1 RPS23 RPS25 RPS26 RPS27A RPS3 RPS3A RPS6 RPS6KA6 RPS7 RPS9 RREB1 RRN3 RRP1 RRP12 RRP15 RRP1B RRP36 RRP8 RRP9 RRS1 RSL1D1 RSL24D1 RSPH4A RTF1 S100A16 S100A3 SAP30L SAPCD2 SBDS SCAF11 SDAD1 SDR9C7 SELENBP1 SENP3 SENP5 SEPTIN2 SEPTIN7 SERTAD3 SETD4 SETD7 SETX SF3B3 SIN3A SIRT1 SIRT7 SIX1 SKP2 SLC14A1 SLC25A3 SLC29A2 SLC30A5 SMAD7 SMARCA4 SMARCA5 SMARCB1 SMC2 SMG6 SMUG1 SNAPC1 SNAPC5 SNAPIN SNRPA SNRPB2 SNU13 SNX15 SP110 SP140 SPATA2 SPATA24 SPATS2L SPC24 SPG11 SPIN1 SPRN SPTBN1 SPTY2D1 SRP19 SRP54 SRP68 SRP72 SRPK2 SRSF5 SRSF9 SSRP1 STAG2 STAT1 STAU2 STK24 STK35 STN1 STON2 STOX1 SUB1 SUMO1 SURF2 SURF6 SUZ12 TACC2 TAF13 TAF4B TAOK2 TBCA TBL3 TCEA1 TCERG1 TCIM TCOF1 TDP2 TENT4B TERF1 TERT TEX10 TFIP11 TFPT TGS1 THAP1 THAP2 THUMPD3 THYN1 TIMELESS TIMM13 TLE1 TMA16 TMUB1 TMX1 TNFAIP1 TNP2 TOE1 TOP1 TOP2A TP53 TRA2A TRAF6 TRAIP TRIM41 TRIM68 TRMT10A TSEN15 TSEN2 TSEN34 TSEN54 TSG101 TSPYL1 TSPYL2 TSR1 TTC3 TTF1 TULP3 TUT1 TUT4 TXN2 TXNDC2 TYMS UBD UBE2N UBLCP1 UBTF UPF3B URB1 URB2 USO1 USP17L24 USP17L25 USP17L26 USP17L27 USP17L28 USP17L29 USP17L30 USP28 USP36 USP44 UTP11 UTP14A UTP14C UTP15 UTP18 UTP20 UTP23 UTP25 UTP3 UTP4 UTP6 VCX VCX2 VCX3A VCX3B VCY VCY1B VEZF1 VMP1 VPS25 VRK1 WASHC2A WASHC2C WDR12 WDR3 WDR33 WDR36 WDR43 WDR46 WDR55 WDR74 WDR75 WEE1 WRN WT1 XPC XPO1 XPO6 XRCC5 XRCC6 XRN2 YBX2 YPEL2 YPEL3 YPEL4 ZBED6 ZBTB16 ZBTB33 ZC3H14 ZC3H15 ZCCHC17 ZCCHC7 ZCCHC9 ZDHHC7 ZFHX3 ZMAT3 ZNF106 ZNF146 ZNF207 ZNF274 ZNF346 ZNF385A ZNF415 ZNF506 ZNF554 ZNF593 ZNF622 ZNF655 ZNF750 ZNF771 ZPR1 ZZZ3
Column: pgen.1006994.s016.xlsx-Sheet1-Unnamed_6

Genes (1473): A2ML1 ABCA10 ABCA12 ABCA13 ABCA2 ABCA4 ABCA5 ABCA6 ABCA8 ABCB1 ABCB11 ABCB4 ABCB5 ABCC11 ABCC12 ABCC4 ABCC8 ABCC9 ABCG8 ABI3BP ABL2 ABTB3 ACACA ACACB ACAN ACSM2A ACSM2B ACSM5 ACTN2 ACTRT1 ADAM12 ADAM19 ADAM2 ADAM23 ADAMTS1 ADAMTS12 ADAMTS15 ADAMTS16 ADAMTS17 ADAMTS18 ADAMTS19 ADAMTS2 ADAMTS20 ADAMTS5 ADAMTS9 ADAMTSL1 ADAMTSL3 ADCY1 ADCY10 ADCY2 ADCY5 ADCY8 ADGRB3 ADGRG4 ADGRG7 ADGRL2 ADGRL3 ADGRL4 ADGRV1 ADNP2 AEBP1 AFDN AFF2 AGBL1 AHNAK AHNAK2 AKAP13 AKAP6 AKAP9 ALK ALMS1 ALPK1 ALPK2 AMPH ANK1 ANK2 ANK3 ANKFN1 ANKHD1 ANKRD17 ANKRD26 ANKRD30A ANKRD33 ANKS1B ANO3 ANO4 ANO5 ANO7 AOAH AOX1 APC APOB ARAP2 ARHGAP21 ARHGAP25 ARHGAP36 ARHGEF12 ARHGEF6 ARID1A ARID1B ARID2 ARMC3 ARPP21 ASAP1 ASCC3 ASH1L ASPM ASTL ASTN1 ASTN2 ASXL2 ASXL3 ATF7IP ATG2B ATM ATP10A ATP10B ATP10D ATP13A5 ATP1A2 ATP1A4 ATP2B2 ATP2B3 ATP7A ATP7B ATP8A2 ATR ATRNL1 ATRX AUTS2 BACH2 BAIAP3 BAZ2A BCAN BCHE BCLAF1 BCOR BCORL1 BDP1 BICC1 BIRC6 BLTP1 BLTP2 BLTP3A BLTP3B BMS1 BNC1 BNC2 BPTF BRAF BRCA1 BRCA2 BRDT BRIP1 BRWD1 BRWD3 BSN BTAF1 C10orf71 C1orf94 C3 C6 C6orf118 C7 C8B CACNA1A CACNA1B CACNA1C CACNA1D CACNA1E CACNA1F CACNA1G CACNA1I CACNA1S CACNA2D1 CACNA2D3 CACNA2D4 CAD CADPS CALD1 CAMTA1 CAMTA2 CAPN6 CARD11 CARD6 CARMIL2 CASP5 CASP8 CASP8AP2 CASR CASS4 CCDC141 CCDC39 CCDC40 CCDC66 CCDC73 CCDC88A CCKBR CCNB3 CCT8L2 CD109 CD163 CD163L1 CD1B CD1E CD5L CDH1 CDH10 CDH11 CDH12 CDH17 CDH18 CDH19 CDH2 CDH20 CDH23 CDH4 CDH6 CDH7 CDH8 CDH9 CDHR2 CDKN1A CDKN2A CDYL CELSR1 CELSR2 CELSR3 CENPE CENPF CEP152 CEP164 CEP170 CEP192 CEP350 CFAP47 CFAP65 CFH CFHR2 CFHR5 CHD3 CHD4 CHD5 CHD6 CHD7 CHL1 CHRDL1 CHRM2 CHRM3 CHRNA4 CHRND CIC CIT CKAP5 CLCA2 CLCN1 CLEC16A CLSTN2 CMYA5 CNBD1 CNGB3 CNKSR2 CNOT1 CNOT12 CNTLN CNTN1 CNTN3 CNTN4 CNTN5 CNTNAP2 CNTNAP4 CNTNAP5 COBL COL11A1 COL11A2 COL12A1 COL14A1 COL15A1 COL19A1 COL1A1 COL1A2 COL20A1 COL21A1 COL22A1 COL24A1 COL25A1 COL28A1 COL2A1 COL3A1 COL4A1 COL4A2 COL4A4 COL4A5 COL4A6 COL5A1 COL5A2 COL5A3 COL6A2 COL6A3 COL6A6 COL7A1 COL9A1 CORIN CPAMD8 CPLANE1 CPNE4 CPS1 CR1 CR2 CRACD CRB1 CREBBP CROCC CSMD1 CSMD2 CSMD3 CSNK1A1L CSPG4 CSRNP3 CTCFL CTNNA2 CTNNA3 CTNNB1 CTNND2 CTTNBP2 CUBN CUL9 CUX2 CWH43 CYLC1 CYP11B1 CYP11B2 CYP26B1 CYP4F3 CYP4F8 DAB1 DAB2 DACH1 DACT1 DCAF12L1 DCAF12L2 DCAF4L2 DCAF8L1 DCC DCDC1 DCHS1 DCHS2 DCLK1 DDI1 DENND2A DGKB DGKI DGKK DHX36 DIDO1 DIP2C DISP3 DLC1 DLGAP1 DLGAP2 DLGAP4 DMBT1 DMD DMXL1 DNAH1 DNAH10 DNAH11 DNAH17 DNAH2 DNAH3 DNAH5 DNAH7 DNAH8 DNAH9 DNAI2 DNER DOCK1 DOCK10 DOCK2 DOCK3 DOCK9 DOP1A DOP1B DPP10 DPP6 DPY19L2 DPYS DSC3 DSCAM DSCAML1 DSG1 DSG3 DSG4 DSP DST DTNA DUOX2 DYNC1H1 DYNC2H1 DYSF DZIP3 EDIL3 EDNRB EFCAB5 EFCAB6 EGFLAM EGFR EIF4G1 EIF4G3 EIF5B ELMO1 ELOA2 ENOX1 ENPP3 ENTHD1 EP300 EP400 EPB41L3 EPHA3 EPHA5 EPHA6 EPHA7 EPHB1 EPHB6 EPPK1 EPRS1 ERBB2 ERBB3 ERBB4 ERCC2 ERCC5 EVC2 EVPL EXPH5 EYA1 EYA4 EYS F13A1 F13B F5 F8 F9 FAM135B FAM171A1 FAM171B FAM47A FAM47B FAM47C FANCM FAT1 FAT2 FAT3 FAT4 FBLN1 FBN1 FBN2 FBN3 FBXL7 FBXW7 FCGBP FCRL3 FCRL5 FER1L6 FGB FGD5 FGFR3 FHL5 FHOD3 FLG FLG2 FLNA FLNC FLT1 FLT3 FLT4 FMN2 FNDC1 FOLH1 FOXP2 FRAS1 FREM1 FREM2 FRMPD1 FRMPD4 FRY FRYL FSCB FSHR FSIP2 FSTL5 FYB1 GABRA2 GABRA4 GABRA5 GABRA6 GABRB3 GABRG1 GABRG2 GABRG3 GABRQ GAD2 GALNT13 GALNT14 GALNT17 GALNT8 GALNTL6 GARIN3 GBA3 GBP4 GBP6 GCC2 GCNT2 GFRAL GLDC GLG1 GLI1 GLI3 GNAS GOLGA4 GOLGB1 GPATCH2 GPATCH8 GPC6 GPR101 GPR139 GPR149 GPR158 GPRC6A GPRIN1 GREB1 GRIA1 GRIA2 GRIA4 GRID1 GRID2 GRIK2 GRIN2A GRIN2B GRIN3A GRM1 GRM3 GRM5 GRM7 GRM8 GTF3C1 GUCY1A2 GUCY2F HAS2 HCFC1 HCN1 HCRTR2 HDAC4 HDAC9 HDLBP HDX HEATR1 HEATR5B HECTD1 HECW1 HECW2 HELZ HEPH HEPHL1 HERC1 HERC2 HFM1 HGF HHIPL2 HIVEP2 HIVEP3 HK3 HLA-B HMCN1 HNF4A HOXA1 HOXB3 HRH2 HRNR HS3ST5 HSPG2 HTR1A HTR1E HTT HUWE1 HYDIN IBTK IFI16 IGDCC4 IGF2R IGSF1 IGSF10 IGSF22 IGSF3 IL1RAPL1 IL7R IMPG2 INHBA INO80 INPP4B INPPL1 INSRR IQGAP2 IQSEC3 IRS1 IRS4 ITGA2 ITGA4 ITGA8 ITGAD ITGAE ITGAL ITGAM ITGAX ITGB4 ITIH2 ITIH5 ITPR1 ITPR2 ITPR3 ITPRID1 ITSN1 ITSN2 JARID2 JMJD1C KALRN KANK4 KCNA4 KCNB1 KCNB2 KCNC2 KCNH1 KCNH5 KCNH7 KCNH8 KCNJ12 KCNJ3 KCNK10 KCNK2 KCNQ2 KCNT2 KCNU1 KDM3B KDM4B KDM6A KDR KEAP1 KEL KIAA0408 KIAA1210 KIAA1755 KIF13A KIF16B KIF19 KIF1A KIF1B KIF21B KIF26B KIF2B KIF4B KIF5A KIR3DL1 KLHL1 KLHL38 KLHL4 KNDC1 KNTC1 KPRP KRAS L1CAM LAMA1 LAMA2 LAMA3 LAMA4 LAMA5 LAMB1 LAMB2 LAMB4 LAMC1 LAMC3 LARP1 LARP4B LATS1 LCOR LCT LDB2 LEPR LGR5 LGR6 LILRA1 LILRA2 LILRB1 LILRB2 LILRB5 LMO7 LONRF3 LPA LRBA LRFN2 LRFN5 LRP1 LRP12 LRP1B LRP2 LRRC32 LRRC4B LRRC4C LRRC66 LRRC7 LRRIQ1 LRRIQ3 LRRK2 LRRN2 LRRTM4 LTBP1 LTBP2 LUM LYST MACF1 MAGEA10 MAGEA12 MAGEC1 MAGEC2 MAGEC3 MAGEE1 MAGEL2 MAGI1 MAGI2 MAP1B MAP2 MARCO MASP1 MC5R MCF2 MDC1 MDGA2 MDN1 MED1 MED12 MED12L MED13 MED13L MED23 MEGF10 MEGF8 MEPE MET MGA MGAM MGAT5B MIA2 MICAL3 MKI67 MKRN3 MLLT10 MMP16 MMP2 MMRN1 MN1 MNDA MORC1 MPDZ MS4A14 MSH4 MTOR MTREX MTUS2 MUC16 MUC17 MUC2 MUC4 MUC5B MUC6 MUC7 MXRA5 MYCBP2 MYH1 MYH10 MYH11 MYH13 MYH2 MYH3 MYH4 MYH6 MYH7 MYH8 MYH9 MYLK MYO15A MYO16 MYO18A MYO18B MYO3A MYO5B MYO7A MYO7B MYOCD MYOF MYOM2 MYPN MYT1 MYT1L NAALAD2 NALCN NAV3 NBAS NBEA NBPF1 NCAM1 NCAM2 NCAN NCAPD3 NCKAP1L NCKAP5 NCOA6 NCOR1 NCOR2 NDST3 NDST4 NEB NEBL NEK10 NELL1 NELL2 NETO1 NEXMIF NF1 NFASC NFATC4 NFE2L2 NHS NID1 NID2 NIPBL NKTR NLGN1 NLGN4X NLRC5 NLRP10 NLRP12 NLRP13 NLRP14 NLRP2 NLRP3 NLRP4 NLRP5 NLRP7 NLRP8 NMUR2 NOBOX NOS1 NOS2 NOTCH1 NOTCH4 NOVA1 NPFFR2 NPHP4 NPHS1 NPY2R NPY5R NR4A2 NRAP NRCAM NRG1 NRG3 NRK NRP2 NRXN1 NRXN2 NRXN3 NSD1 NTM NTNG1 NTRK3 NUF2 NUP205 NUP210L NUP214 OBSCN OCA2 OGDHL OLFM3 OLFM4 OR10G8 OR10R2 OR10Z1 OR14A16 OR14C36 OR1C1 OR2AK2 OR2B11 OR2C3 OR2G2 OR2G3 OR2G6 OR2L13 OR2L2 OR2L3 OR2L8 OR2M2 OR2M3 OR2M4 OR2M5 OR2T1 OR2T12 OR2T27 OR2T3 OR2T33 OR2T34 OR2T4 OR2T6 OR2T8 OR2W3 OR4A15 OR4A16 OR4A5 OR4C15 OR4C16 OR4C3 OR4C46 OR4C6 OR4D6 OR4K1 OR4K2 OR4K5 OR4M1 OR4M2 OR4N2 OR4N5 OR4P4 OR4Q3 OR51D1 OR51G2 OR51V1 OR52A5 OR56A4 OR5AS1 OR5D13 OR5D14 OR5D16 OR5F1 OR5I1 OR5J2 OR5L1 OR5L2 OR5T1 OR5T3 OR5W2 OR6C65 OR6F1 OR6K2 OR6K3 OR6N1 OR6N2 OR6T1 OR8H1 OR8H2 OR8H3 OR8I2 OR8J3 OR8U1 OSBPL3 OTOA OTOF OVCH1 P2RY10 PABPC3 PAK5 PAPPA PAPPA2 PARD3B PASD1 PBRM1 PCDH1 PCDH10 PCDH11X PCDH11Y PCDH15 PCDH17 PCDH18 PCDH19 PCDH20 PCDH7 PCDH9 PCDHA1 PCDHA10 PCDHA11 PCDHA12 PCDHA2 PCDHA3 PCDHA4 PCDHA5 PCDHA6 PCDHA7 PCDHA9 PCDHB10 PCDHB11 PCDHB12 PCDHB14 PCDHB2 PCDHB3 PCDHB4 PCDHB5 PCDHB6 PCDHB7 PCDHB8 PCDHGA1 PCDHGA2 PCDHGA3 PCDHGA4 PCDHGA5 PCDHGA6 PCDHGA8 PCDHGB1 PCK1 PCLO PCNT PCNX1 PCNX2 PCSK5 PDE10A PDE11A PDE1C PDE3A PDE4B PDE4DIP PDE6A PDGFRA PDHA2 PDILT PDPR PDZD2 PDZRN3 PDZRN4 PEG3 PGBD1 PGK2 PGM5 PHF14 PHF20L1 PIK3C2G PIK3CA PIK3CG PIK3R4 PKD1 PKD1L1 PKD1L2 PKHD1 PKHD1L1 PKP2 PLA2G4A PLA2R1 PLB1 PLCB1 PLCB4 PLCE1 PLCG2 PLCL1 PLEC PLEKHG4 PLEKHG4B PLG PLXNA2 PLXNA4 PLXNB2 PNLIPRP2 POLE POLQ POLR3A POLR3B POM121L12 POSTN POTEA POTEF POTEG POTEH PPARGC1A PPP1R3A PPRC1 PRDM2 PRDM9 PREX1 PREX2 PRG4 PRKCB PRKCG PRKD1 PRKDC PROS1 PRSS1 PRUNE2 PSG11 PSG2 PSG7 PSG8 PTEN PTPN13 PTPRB PTPRC PTPRD PTPRG PTPRJ PTPRM PTPRN2 PTPRS PTPRT PTPRU PTPRZ1 PXDN PXDNL PYHIN1 RAD51AP2 RAG1 RALGAPA2 RALGAPB RANBP2 RAPGEF2 RASA1 RB1 RBBP6 RBM10 RBM19 RBM6 RBP3 REG1A REG1B REG3A REG3G RELN RERE RET REV3L RGS12 RGS22 RGS7 RICTOR RIF1 RIMBP2 RIMS1 RIMS2 RLF RNF213 RNF43 ROBO1 ROBO2 ROBO3 ROBO4 ROR2 ROS1 RP1 RP1L1 RPGRIP1L RTL3 RTL9 RTTN RUNX1T1 RUSC2 RXFP1 RXFP3 RYR1 RYR2 RYR3 SACK1B SACK1C SACS SAGE1 SALL1 SALL3 SAMD9 SAMD9L SATB2 SCML4 SCN10A SCN11A SCN1A SCN2A SCN3A SCN4A SCN5A SCN7A SCN8A SCN9A SDK1 SDK2 SELP SEMA3A SEMA3D SEMA5A SEMA5B SEMA6D SENP7 SERPINA4 SERPINA6 SERPINA9 SERPINB3 SERPINB7 SERPINI2 SETBP1 SETD2 SETX SEZ6L SGCZ SGIP1 SH2D3C SHANK1 SHPRH SHROOM3 SI SIGLEC10 SIM1 SIPA1L1 SIPA1L2 SIPA1L3 SLC12A1 SLC12A5 SLC14A2 SLC17A3 SLC17A6 SLC26A3 SLC26A7 SLC2A10 SLC32A1 SLC35F1 SLC39A12 SLC44A5 SLC4A3 SLC5A11 SLC5A12 SLC5A7 SLC6A5 SLC8A1 SLC8A3 SLC9A4 SLC9A9 SLCO1B1 SLCO5A1 SLCO6A1 SLIT2 SLIT3 SLITRK1 SLITRK2 SLITRK3 SLITRK4 SLITRK5 SLITRK6 SMAD4 SMARCA2 SMARCA4 SMG1 SND1 SNRNP200 SNTG1 SORBS1 SORCS1 SORCS3 SORL1 SOX5 SPAG16 SPAG17 SPART SPATA18 SPATA31H1 SPEF2 SPEG SPEN SPHKAP SPTA1 SPTAN1 SPTBN4 SRCAP SRGAP1 SRGAP3 SRRM2 ST18 ST6GAL2 ST8SIA6 STAB2 STAG2 STAG3 STK11 STXBP5L SULF1 SUPT6H SV2C SVEP1 SVIL SYCP1 SYCP2 SYNE1 SYNE2 SYNPO2 SYT10 SYT4 SYT9 SYTL2 TACC2 TAF1L TAS1R2 TBC1D12 TBX15 TBX22 TBX5 TCHH TCHHL1 TDRD5 TDRD6 TECRL TECTA TEP1 TET1 TEX15 TG TGIF2LX TGM4 THBS2 THOC2 THSD1 THSD7A THSD7B TIAM1 TIAM2 TIMD4 TKTL2 TLL1 TLL2 TLN1 TLN2 TLR4 TLR7 TMEM132B TMEM132D TMEM132E TMEM200A TMPRSS11A TMPRSS11F TMPRSS15 TMTC1 TNN TNR TNRC6A TNS1 TNS3 TNXB TOGARAM1 TOP2A TP53 TPO TPR TPTE TRANK1 TRAPPC9 TRHDE TRIM42 TRIML1 TRIO TRIOBP TRIP12 TRO TRPA1 TRPC4 TRPC5 TRPC6 TRPC7 TRPM1 TRPM2 TRPM3 TRPM6 TRPM8 TRPS1 TRPV5 TRRAP TSHR TSHZ2 TSHZ3 TTC21B TTC3 TTK TTN TUBA3C TUSC3 TYR UBA6 UBN2 UBR4 UBR5 UGT2B11 UGT2B15 UGT2B28 UGT2B4 UGT3A1 UMOD UNC13B UNC13C UNC5A UNC5B UNC5D URB2 USH2A USP26 USP28 USP29 USP31 USP34 USP7 USP9X UTRN VAV3 VCAM1 VCAN VEGFC VHL VIRMA VPS13A VPS13B VPS13C VPS13D VPS50 VWA3B VWF WDFY3 WDR49 WDR7 WDR72 WNK1 WNK3 WRN WSCD2 XIRP2 XRN1 XYLT1 XYLT2 YLPM1 ZAN ZBBX ZBTB20 ZC3H13 ZDBF2 ZEB1 ZEB2 ZFC3H1 ZFHX3 ZFHX4 ZFP64 ZFPM2 ZFYVE26 ZIC4 ZNF107 ZNF208 ZNF236 ZNF257 ZNF292 ZNF318 ZNF33A ZNF385D ZNF423 ZNF43 ZNF479 ZNF521 ZNF536 ZNF560 ZNF578 ZNF638 ZNF648 ZNF676 ZNF804A ZNF804B ZNF831 ZNF99 ZP4 ZSCAN1 ZSCAN4 ZSWIM2 ZWINT ZZEF1
Column: pgen.1006994.s014.xlsx-Sheet1-Unnamed_1
Caption: sum test and LUAD (P = 0.012, Wilcoxon rank sum test) (Fig 4C and **S4 Table**)  Association between rDNA CN with somatic mutations.Each cancer type was analyzed separately.(XLSX)  Click here for additional data file

Paper: PMC5605086
